Source: Rummagene, which extracts columns of genes from supplementary tables. Genes are given as human symbols even where the study used another organism, and not in the table's order.

Genes (1934): A1CF, A4GALT, AAAS, AAGAB, AAMP, AARS1, ABCA3, ABCA4, ABCA7, ABCA8, ABCC10, ABCC8, ABCF3, ABI2, ABL1, ABLIM1, ABLIM3, ABRAXAS2, ACAD10, ACADS, ACBD7, ACOT2, ACP1, ACP2, ACSM2A, ACSM2B, ACSM5, ACSS2, ACTR1A, ACVR1B, ACVR2A, ACVR2B, ACVRL1, ACYP2, ADAM15, ADAMTS7, ADAMTSL3, ADAMTSL4, ADAP2, ADCY1, ADCY9, ADD3, ADGRE5, ADK, ADRM1, AFAP1L1, AFF4, AFG1L, AFG2B, AGAP2, AGBL2, AGBL5, AGPS, AHI1, AHR, AK5, AKAP11, AKAP7, AKR1A1, AKT2, ALDH1L1, ALDH2, ALDOA, ALG8, ALG9, ALKAL2, ALMS1, ALPK3, AMIGO1, AMPD1, AMPD3, AMT, AMZ1, ANAPC2, ANKFN1, ANKRD11, ANKRD22, ANKRD27, ANKRD6, ANKRD9, ANO1, ANTXR2, ANXA11, ANXA9, AOC1, AP1G1, AP3B2, AP3M1, AP4S1, AP5B1, APEH, APH1B, APOC1, APOE, APOL1, APOL2, APOL3, ARF1, ARF4, ARFGAP2, ARFRP1, ARG1, ARHGAP18, ARHGAP29, ARHGAP45, ARHGEF26, ARID1A, ARID3C, ARID5B, ARL15, ARL3, ARMC2, ARMC6, ARMC9, ARMS2, ARNT, ARPC2, ARRB2, ARSA, ARSB, ARSG, ART3, ASAH2, ASAH2B, ASCC2, ASCC3, ASH1L, ASIC4, ASL, ASTN2, ASXL2, ATAD5, ATG5, ATOH7, ATP13A1, ATP13A3, ATP1A1, ATP1B3, ATP2A1, ATP5MC2, ATP6V0A1, ATP6V0A2, ATP6V0D2, ATP6V1E2, ATP8B4, ATPAF2, ATR, ATRNL1, ATXN1L, ATXN2, ATXN2L, ATXN7, ATXN7L2, AVL9, B4GALNT1, B4GALNT3, B4GALNT4, B9D1, BAIAP2L2, BANP, BAX, BAZ1A, BBS9, BCAR3, BCAS1, BCAS3, BCAT2, BCL11A, BCL11B, BDH2, BEND3, BICD2, BIN3, BLTP3A, BMP7, BMPR1A, BMPR1B, BPTF, BRAP, BRAT1, BRD3, BSN, BTBD1, BTBD16, BTD, BTG4, C10orf71, C11orf21, C15orf40, C16orf90, C17orf58, C19orf47, C1QTNF4, C1orf141, C1orf21, C1orf35, C20orf141, C2CD2L, C3orf49, C3orf62, C4BPA, C8orf58, C9, CA1, CA12, CA13, CA2, CA3, CA5A, CA8, CABLES2, CABP1, CABP7, CACNA1S, CACNB1, CACNG2, CACNG4, CACUL1, CAD, CALCRL, CALR, CALU, CAMK2G, CAMKV, CAMTA2, CAPN12, CAPZA1, CARD8, CASKIN1, CASP8AP2, CASP9, CASR, CASZ1, CATIP, CAVIN1, CAVIN4, CBL, CBLB, CBX1, CCAR2, CCDC136, CCDC137, CCDC141, CCDC157, CCDC158, CCDC17, CCDC18, CCDC187, CCDC63, CCDC71, CCDC73, CCN3, CCND3, CCNE2, CCNT1, CCNT2, CCNYL1, CCT3, CCT6A, CCT7, CD2, CD28, CD34, CD46, CD58, CD86, CDC14A, CDC42SE1, CDH1, CDH20, CDH3, CDHR4, CDK10, CDK12, CDK18, CDK5RAP3, CDK9, CDKAL1, CDKL1, CELA2B, CELF1, CELSR2, CEMIP, CENPE, CENPF, CENPT, CENPW, CEP128, CEP72, CEP89, CERS2, CFAP299, CFL1, CFL2, CGNL1, CGREF1, CHAC1, CHAF1A, CHAF1B, CHAT, CHCHD2, CHCHD4, CHD6, CHD7, CHD9, CHLSN, CHMP1A, CHP1, CHRNA3, CHRNA4, CHRNA5, CHRNB4, CHRNE, CILP, CILP2, CIMIP6, CISD2, CKB, CKM, CLASP1, CLCNKA, CLCNKB, CLDN14, CLEC18A, CLK2, CLMP, CLN3, CLNK, CLP1, CMSS1, CMTR2, CNGB3, CNIH2, CNNM2, CNOT9, CNPY3, CNTD1, CNTFR, CNTN2, CNTNAP1, COASY, COCH, COL14A1, COL25A1, COL2A1, COL4A2, COL8A1, COLQ, COMP, COPS2, COPS3, COPZ2, COQ5, CORO1A, COX14, COX19, COX7A1, COXFA4L3, CPA5, CPEB1, CPNE3, CPNE4, CPNE7, CPT2, CPXM1, CR1, CR2, CRADD, CRCP, CREB1, CREBBP, CREG2, CREM, CRIP3, CRISPLD2, CRTAM, CSF1, CSF3, CSPG4, CSRNP1, CST6, CSTPP1, CTBP1, CTBP2, CTCFL, CTIF, CTLA4, CTNND1, CTRC, CTRL, CTSH, CTSK, CTSS, CTXND2, CUEDC2, CUL9, CUX1, CUX2, CWH43, CX3CR1, CXCR4, CYB561D1, CYB5R3, CYP17A1, CYP20A1, CYP24A1, CYP26C1, CYP27A1, CYP2W1, CYP4Z1, CYSRT1, CYTH2, DAB2, DACH1, DAG1, DAND5, DAPK3, DAPL1, DARS1, DBNDD1, DBP, DBT, DCAF12, DCAF4, DCDC1, DCDC2, DCST1, DCST2, DCUN1D4, DDB2, DDC, DDI2, DDX1, DDX19B, DDX23, DDX55, DEF8, DEGS2, DENND3, DENND4A, DENND6A, DEPTOR, DGAT2, DGCR2, DGKG, DGKH, DGKQ, DHODH, DHPS, DHRS9, DHX36, DHX38, DHX58, DIP2C, DIS3L2, DLG1, DLL4, DMGDH, DNAH12, DNAH9, DNAI4, DNAJC12, DNAJC13, DNAJC16, DNAJC5, DNAL1, DNASE2, DNER, DNM3, DNTTIP2, DOC2A, DOK7, DOP1B, DPAGT1, DPEP1, DPEP3, DPH1, DPP4, DPP7, DPP8, DPY19L4, DR1, DRC12, DRG2, DSCC1, DSTYK, DTNB, DUOX1, DUOX2, DUOXA1, DUS2, DVL3, DYDC2, DYM, DYRK3, DYRK4, E2F3, E2F5, EAF2, EBAG9, EBF4, EBNA1BP2, EBPL, ECI1, ECM1, EDC4, EDEM2, EDEM3, EEF1AKMT2, EEF1AKMT4-ECE2, EEIG1, EFEMP2, EFHD1, EFHD2, EFNA1, EFNA3, EHBP1L1, EHHADH, EIF1AD, EIF2B4, EIF3C, EIF3CL, EIF3F, EIF3M, EIF4G1, EIF6, ELAPOR1, ELFN1, ELL, EMILIN3, EML1, EML6, ENG, ENO3, ENPP2, ENPP3, ENSA, ENTREP3, EP300, EPAS1, EPB41L2, EPB41L3, EPB41L4B, EPHA2, EPN2, EPRS1, ERBB2, ERBB4, ERCC6, ERI1, ESPL1, ESRP1, ESRP2, ESS2, ETFA, ETNPPL, ETS1, ETV5, EVL, EXD1, EXOC3, EXOC6, EXOG, EYA4, EZH1, FAAP20, FAAP24, FAIM2, FAM114A1, FAM120A, FAM120AOS, FAM131A, FAM131C, FAM13A, FAM162A, FAM177A1, FAM20A, FAM227B, FAM47E, FAM47E-STBD1, FAM53B, FANCA, FAP, FARSA, FBLIM1, FBXL20, FBXO22, FBXO36, FBXO40, FBXO41, FCAMR, FCMR, FDPS, FERRY3, FGF10, FGF21, FGF5, FGF6, FGFR4, FGFRL1, FHAD1, FIBCD1, FIBP, FIP1L1, FKBP7, FKBP9, FLNB, FLNC, FMNL1, FNBP1L, FNBP4, FNDC4, FOSL1, FOXO3, FOXP2, FRMD4B, FRMD8, FRYL, FSCN3, FSD2, FUBP3, FUT1, FUT2, FYB1, GAB1, GAB2, GABPB2, GADL1, GAK, GALK2, GALNT11, GATAD2A, GATM, GBF1, GCA, GCDH, GCKR, GCLM, GDF5, GDPD1, GDPD3, GFER, GFRAL, GGT7, GID4, GIGYF2, GIPC1, GIPC2, GK5, GLI2, GLIS1, GLTPD2, GLUD1, GMEB1, GMEB2, GMIP, GNAI3, GNAS, GOLGB1, GOLPH3L, GON4L, GP2, GPATCH1, GPBP1L1, GPLD1, GPN1, GPN2, GPR149, GPR55, GPR61, GPRIN3, GPX1, GRB10, GRHL2, GRIN2D, GRIP1, GRK4, GRK6, GRM4, GSDMA, GSDMB, GSS, GSTA1, GSTA2, GSTM2, GSTM5, GTF2A1, GTF2E2, GTF3C2, GTPBP4, GUSB, HACD3, HAGH, HAPLN4, HBB, HCLS1, HCN1, HCN3, HDGFL2, HEATR4, HEATR5A, HECTD4, HEG1, HELZ, HELZ2, HERC4, HEXIM1, HEY2, HGFAC, HGS, HIC1, HINT3, HIP1, HK3, HLA-DRB5, HLCS, HMCN2, HMGA1, HMGA2, HMGCLL1, HNF1A, HNF4A, HNF4G, HNRNPA1L3, HOATZ, HOMER1, HOMER2, HOOK2, HORMAD1, HORMAD2, HOXA11, HOXA3, HOXC12, HOXC4, HOXC6, HOXD10, HOXD11, HOXD3, HPGDS, HRG, HS3ST6, HSD17B14, HSP90AA1, HSPA4, HSPA8, HSPB7, HSPB9, HTR1D, HTRA1, HTT, HYKK, IDUA, IER2, IFI30, IFIH1, IFITM10, IFITM3, IFT172, IFT38, IGDCC3, IGDCC4, IGF1R, IGF2, IGF2BP2, IGF2R, IGSF3, IHO1, IKZF1, IKZF2, IKZF3, IL12RB1, IL12RB2, IL17RD, IL18R1, IL18RAP, IL19, IL1R1, IL20RB, IL23R, IL27, IL36R, ILDR1, ILRUN, IMP3, INA, INAVA, INHBC, INHBE, INO80, INO80E, INPP4B, INS-IGF2, INTS14, INTS8, INVS, IP6K1, IPCEF1, IPO7, IPPK, IQANK1, IQCB1, IQCH, IQCN, IQSEC3, IREB2, IRF5, IST1, ITCH, ITGAL, ITGB7, ITPKA, ITSN1, IZUMO1, JHY, JMY, JUND, KALRN, KANSL2, KAT2A, KAZN, KBTBD2, KCNG4, KCNH1, KCNH2, KCNH3, KCNJ11, KCNJ4, KCNK7, KCNN3, KCNQ2, KCNS3, KCTD1, KCTD13, KCTD7, KDF1, KDM1A, KDM5A, KIAA0319, KIAA1614, KIF11, KIF1C, KIF21B, KIF26B, KIF5A, KLC1, KLF1, KLF12, KLF3, KLHDC7A, KLHDC8B, KLHL27, KMT2B, KNG1, KPNA3, KPNB1, KRTCAP2, L2HGDH, L3MBTL3, LACTB, LACTBL1, LALBA, LAMA5, LAMB2, LAMC1, LAMC2, LAMC3, LARP1B, LARP4B, LAT, LAYN, LDB3, LDLRAD4, LEAP2, LEMD1, LEMD3, LHFPL2, LHPP, LHX3, LIMA1, LIME1, LIPF, LIPH, LIPN, LMAN2, LMNA, LNX1, LOC124906010, LPA, LPIN3, LRP1, LRP2, LRP4, LRP8, LRRC15, LRRC3C, LRRC66, LSM3, LSP1, LTBP3, LTK, LUZP1, LYL1, LYLDT1, MACROD2, MAD1L1, MADD, MAEA, MAMSTR, MAN1B1, MAN2B1, MANBA, MAP2K5, MAP3K10, MAP3K11, MAP3K12, MAP3K13, MAP3K14, MAP3K19, MAP4K5, MAPK3, MAPKAPK2, MAPKAPK5, MAPRE2, MAPRE3, MARCHF3, MARK3, MARS1, MARVELD3, MAS1, MAST2, MAST3, MAT1A, MAU2, MAZ, MBD5, MBNL1, MC1R, MCL1, MCM6, MCPH1, MDH2, MDN1, MECOM, MED1, MED19, MED23, MED24, MED4, MED9, MEFV, MEIS1, MELTF, METTL16, METTL21A, MFRP, MGA, MGAT5, MGMT, MICALL1, MIDEAS, MIER1, MIGA1, MINDY1, MINK1, MIPOL1, MITF, MIX23, MLC1, MLEC, MLST8, MLX, MMACHC, MNT, MOBP, MOK, MON1A, MORC3, MORF4L1, MORN1, MOV10, MPL, MPND, MPPED2, MPV17, MPV17L2, MR1, MRM2, MROH1, MRPL33, MRPL37, MRPS18A, MRS2, MRTFA, MSANTD1, MSL2, MSMB, MSRB3, MST1, MST1R, MTARC1, MTCH2, MTF2, MTIF3, MTMR3, MTX1, MTX2, MUC1, MUTYH, MXD3, MXI1, MYBPC3, MYBPHL, MYEOV, MYH7B, MYH9, MYL2, MYMK, MYO10, MYO15A, MYOC, MYOCOS, MYOF, MYORG, MYPN, NAA25, NACC1, NADK, NAGLU, NARS2, NASP, NAT8, NBAS, NBEAL1, NCALD, NCAN, NCAPH2, NCK1, NCKAP5L, NCOA6, NCOA7, NCR3LG1, NDOR1, NDRG1, NDST2, NDUFA13, NDUFAF1, NDUFAF6, NDUFS3, NEB, NECTIN2, NEMF, NEXN, NF1, NF2, NFAT5, NFATC1, NFATC2IP, NFATC3, NFE2L1, NFE2L2, NFIX, NFKB1, NFKBIE, NGEF, NHERF2, NIBAN1, NIBAN2, NIN, NINJ1, NINJ2, NIPSNAP1, NIPSNAP2, NLRP1, NMB, NMI, NMNAT2, NMRK2, NMT1, NMT2, NOB1, NOS3, NOTCH1, NOXO1, NPAS2, NPEPPS, NPHS1, NPIPB8, NPL, NPLOC4, NQO1, NR1H3, NR2E1, NR4A1, NRAS, NRBP1, NRF1, NRG1, NRG4, NRN1L, NRSN1, NSD1, NSMCE2, NT5C2, NT5C3A, NTHL1, NUB1, NUBPL, NUCB2, NUCKS1, NUCLEOLIN, NUDC, NUDCD1, NUDT15, NUDT19, NUMB, NUP160, NUP88, NUPR1, NUTF2, NXPH4, OASL, OBSCN, OBSL1, OCIAD1, ODR4, OGDHL, OPLAH, OPN4, OR10AD1, OR4A15, OR4A16, OR4C11, OR4C46, OR52B6, OR5D3, OR8S1, OR9Q1, ORC4, ORMDL3, OS9, OSBPL2, OSBPL6, OSBPL7, OSM, OTP, OVOL1, OXSR1, P2RX7, PACS1, PACSIN1, PACSIN2, PACSIN3, PAK2, PALM2AKAP2, PALS1, PAPLN, PAPOLG, PAPPA, PAQR9, PARD3, PARG, PARP10, PAX4, PBLD, PBX4, PCBP2, PCCB, PCGF3, PCK1, PCNX3, PCSK9, PDCD5, PDE12, PDE1A, PDE1C, PDE4C, PDE7B, PDE8A, PDE8B, PDILT, PDLIM2, PDLIM5, PDPK1, PDPR, PDSS2, PDZK1IP1, PELP1, PEMT, PEPD, PEX14, PEX6, PFKFB2, PFKM, PGAP3, PGC, PGM5, PGPEP1L, PHACTR4, PHETA1, PHKG1, PHLPP2, PHTF2, PIAS4, PICK1, PIDD1, PIGF, PIGH, PIGR, PIGU, PIGV, PIGZ, PIK3C2A, PIK3R2, PIP5K1B, PIP5KL1, PITPNC1, PKD1, PKD1L3, PKHD1, PKLR, PKN1, PLA2G15, PLA2G4A, PLA2G6, PLAU, PLCB1, PLCD3, PLCD4, PLCG1, PLCH2, PLD2, PLEC, PLEK2, PLEKHA1, PLEKHA3, PLEKHA4, PLEKHA7, PLEKHG4B, PLEKHH1, PLEKHH3, PLEKHM2, PLG, PLIN4, PLS1, PLXDC1, PLXNB2, PLXND1, PM20D1, PMFBP1, PNKD, PNLDC1, PNMT, PNPLA2, POFUT4, POGZ, POLDIP3, POLR1D, POLR2F, POLR2H, POR, POU2AF1, POU2AF2, PPARG, PPARGC1A, PPDPF, PPFIA2, PPFIA3, PPM1E, PPM1G, PPM1J, PPP1R13B, PPP1R15A, PPP1R1B, PPP1R1C, PPP1R3A, PPP2R1B, PPP2R3A, PPP2R3C, PPP3CC, PPP4C, PPP6R2, PRDM7, PRDM8, PRICKLE2, PRKAG2, PRKCE, PRKCZ, PRKG1, PRMT7, PRMT8, PROCR, PRODH2, PRORP, PROSER3, PRR15L, PRR30, PRRC2C, PRRT2, PRUNE1, PRXL2A, PSD, PSD4, PSEN1, PSENEN, PSKH1, PSMA4, PSMA5, PSMA6, PSMB4, PSMC3, PSMD1, PSMD2, PSMD3, PSMD6, PSPH, PTAFR, PTGFRN, PTK6, PTK7, PTMA, PTPN11, PTPN12, PTPN14, PTPN21, PTPN3, PTPN9, PTPRA, PTPRF, PTPRN, PTPRO, PUF60, PXYLP1, QRICH1, QSER1, QSOX2, R3HDM2, RAB11A, RAB11FIP4, RAB26, RAB29, RAB2A, RAB3A, RAB3GAP1, RAB3GAP2, RAB5A, RAB5C, RAB8B, RABEP1, RABEP2, RAD23A, RAD51AP1, RAD51B, RAD51C, RAI1, RAI14, RAMP2, RANBP10, RAPH1, RAPSN, RARB, RARG, RASA2, RASGRF1, RASIP1, RBBP5, RBFOX2, RBM25, RBM38, RBM47, RBM6, RBPMS, RBX1, RCC1, RCOR1, RCOR3, RDH12, REL, RELA, RERG, RETREG3, RGMB, RGS12, RGS14, RHBG, RHOA, RHOC, RHPN2, RIF1, RILPL1, RIN3, RMDN1, RMDN3, RNF123, RNF135, RNF2, RNF7, RNLS, RPA2, RPAIN, RPAP1, RPH3A, RPL13, RPL19, RPL6, RPRD2, RPS10-NUDT3, RPS27L, RRAGD, RREB1, RSBN1L, RSPH9, RTF1, RTKN2, RTN4, RTN4RL1, RTN4RL2, RUFY2, RUFY4, RXRA, RYR1, SACK1C, SACK1E, SAPCD2, SARS1, SART1, SBF2, SBNO2, SCAF8, SCAMP3, SCAPER, SCARB2, SCFD2, SCLT1, SCN11A, SCN5A, SCN8A, SCO2, SCYL1, SDCCAG8, SDHA, SDR9C7, SEC11A, SECISBP2L, SEL1L, SELENOH, SEMA4A, SEMA6C, SENP1, SENP2, SEPTIN14, SERPING1, SERPINH1, SETBP1, SETDB1, SEZ6L2, SF3B2, SFTPD, SFXN2, SGF29, SGIP1, SGMS1, SGSM2, SGSM3, SH2B1, SH2B2, SH2B3, SH2D3C, SH2D4B, SH3GL1, SH3TC2, SH3YL1, SHANK2, SHC4, SHF, SHH, SHLD2, SHMT2, SHROOM1, SHROOM3, SIGIRR, SIK2, SIM1, SIM2, SIPA1, SIPA1L3, SKA2, SKAP1, SKAP2, SKI, SKIC8, SLC12A4, SLC12A7, SLC14A2, SLC15A2, SLC16A8, SLC19A1, SLC1A7, SLC22A1, SLC22A2, SLC22A3, SLC22A31, SLC24A1, SLC25A10, SLC25A17, SLC25A21, SLC25A22, SLC25A29, SLC25A44, SLC25A45, SLC26A9, SLC28A1, SLC28A2, SLC2A4RG, SLC2A9, SLC30A10, SLC30A3, SLC30A4, SLC34A1, SLC35D1, SLC35G2, SLC39A13, SLC41A1, SLC43A1, SLC45A4, SLC47A1, SLC4A10, SLC4A1AP, SLC52A1, SLC5A6, SLC60A1, SLC6A13, SLC7A13, SLC7A5, SLC7A6, SLC7A6OS, SLC7A9, SLC8A1, SLC9A1, SLC9A2, SLC9A3, SLC9A4, SLC9A9, SLC9B1, SLC9B2, SLMAP, SMAD3, SMAD6, SMAD7, SMARCAD1, SMARCD3, SMG6, SMG8, SMIM29, SMIM38, SMPD3, SMPDL3B, SMTNL2, SMYD2, SNCA, SND1, SNORC, SNRNP48, SNUPN, SNX11, SNX17, SNX6, SOCS2, SORBS1, SORD, SORL1, SORT1, SOS2, SOWAHA, SOX6, SP1, SP2, SP6, SP7, SPATA18, SPATA2L, SPATA3, SPATA31H1, SPATA33, SPATA7, SPATS2, SPC25, SPEG, SPEN, SPG7, SPHK2, SPI1, SPINT1, SPIRE2, SPMIP11, SPMIP6, SPNS1, SPPL3, SPSB3, SPSB4, SPTBN1, SPTBN4, SQOR, SREBF1, SRP54, SRR, SRRM3, SS18L1, ST13, ST3GAL1, ST6GALNAC4, ST7L, STAC2, STAG1, STAMBP, STARD3, STAT3, STAT5A, STAT5B, STAT6, STK11, STK36, STMN3, STON2, STX10, STX6, STXBP1, STYXL1, SUCLA2, SUFU, SUGP1, SUGP2, SULT1A1, SULT1A2, SULT2B1, SUMF2, SUN1, SUPT3H, SUSD3, SVIL, SWAP70, SWI5, SYBU, SYCE2, SYCP1, SYN2, SYPL2, SZT2, TACC2, TAF13, TAF2, TAL1, TANC1, TAOK2, TARS2, TBC1D10A, TBC1D10B, TBC1D8, TBKBP1, TBX21, TBX4, TBX6, TCAP, TCF25, TCTA, TDRD12, TEAD4, TECPR2, TEDC2, TEFM, TERF2, TESK2, TET3, TEX14, TEX46, TFCP2L1, TFDP2, TFEB, TFPI, TG, TGM3, TH, THADA, THAP8, THBS3, THEMIS2, THOC5, THOC7, THPO, THSD7B, TIAM2, TIE1, TIGAR, TJAP1, TLCD3B, TLE7, TLN2, TLR1, TLR10, TM4SF5, TM6SF2, TMBIM6, TMCC1, TMCC2, TMED5, TMEM116, TMEM120A, TMEM163, TMEM167B, TMEM175, TMEM184B, TMEM198, TMEM200C, TMEM219, TMEM229B, TMEM239, TMEM252, TMEM254, TMEM266, TMEM43, TMEM51, TMEM60, TMEM69, TMEM81, TMPRSS5, TMX2, TNFSF11, TNK2, TNNT3, TNPO2, TNPO3, TNRC6B, TNS1, TOM1L2, TOMM40, TOP1, TPCN2, TPM1, TPPP, TPRKB, TPRN, TPST1, TRA2B, TRAF3, TRAF5, TRAF7, TRAFD1, TRAIP, TRAP1, TRHR, TRIB1, TRIM11, TRIM25, TRIM33, TRIM37, TRIM46, TRIM5, TRIM54, TRIM8, TRIOBP, TRIP12, TRMT11, TRMT61A, TRNP1, TRPC4AP, TRUB1, TSC2, TSFM, TSGA10IP, TSHR, TSNAXIP1, TSPAN10, TSPAN14, TSPAN32, TSPAN9, TSR1, TTBK1, TTC16, TTC6, TTC8, TTLL4, TTN, TUB, TUBB3, TUBG2, TUFM, TULP2, TXNL4B, TYRO3, U2SURP, UAP1L1, UBA7, UBAP1, UBAP2, UBASH3B, UBE2D3, UBE2H, UBE2L6, UBE2Q2, UBE2R2, UBQLN3, UBQLNL, UCKL1, UGT8, UIMC1, UMOD, UNC119B, UNC5C, UNCX, UQCC1, UQCR10, UQCRQ, UROC1, USP10, USP2, USP28, USP3, USP33, USP35, USP37, USP38, USP4, UVRAG, UVSSA, VAMP4, VCL, VDR, VEGFA, VIL1, VIRMA, VKORC1L1, VPS11, VPS13C, VPS16, VPS18, VPS9D1, VWA5B2, VWA8, WBP1L, WDR1, WDR12, WDR20, WDR25, WDR37, WDR41, WDR62, WDR72, WDR73, WDR83, WEE1, WIF1, WIPI1, WNK2, WNT2B, WNT3A, WNT6, WNT7A, WNT9A, WWP1, WWP2, XPC, XPNPEP1, XPNPEP3, XPR1, XRN1, XYLB, YIPF1, YJEFN3, YPEL2, YWHAG, YY1, ZBP1, ZBTB16, ZBTB17, ZBTB32, ZBTB38, ZBTB46, ZBTB7B, ZC3H14, ZC3HC1, ZCCHC10, ZCCHC14, ZDHHC11, ZDHHC11B, ZDHHC18, ZDHHC2, ZDHHC5, ZEB2, ZFAT, ZFHX3, ZFP3, ZFP30, ZFP90, ZFYVE1, ZFYVE21, ZGPAT, ZHX3, ZMAT5, ZNF101, ZNF142, ZNF19, ZNF232, ZNF276, ZNF318, ZNF320, ZNF333, ZNF346, ZNF383, ZNF385C, ZNF396, ZNF410, ZNF490, ZNF512, ZNF512B, ZNF565, ZNF573, ZNF592, ZNF607, ZNF641, ZNF713, ZNF747, ZNF778, ZNF793, ZNF839, ZNF875, ZP3, ZPBP2, ZRANB1, ZSCAN2, ZSCAN30, ZSCAN32, ZSWIM8, ZYG11A, ZYG11B, ZZZ3
Column: media-5.xlsx-Sheet1-SNP_gene_IDs
Caption: the cluster ‘Increased urate’ (EUR, AMR, and AFR; Anderson-Darling test, all p-values available in **Tab.S5**)

Paper: PMC10593036 (part 2 of 2)
